Source: Rummagene, which extracts columns of genes from supplementary tables. Genes are given as human symbols even where the study used another organism, and not in the table's order.

Genes (121): LIMCH1, ATL1, MARK4, PRRC2C, MAP2, AFMID, RFFL, PKP4, ITGA6, ATG13, SIPA1L1, MORF4L2, FLOT1, VDAC3, ACTN1, DST, CAMK2G, PLEC, MICU1, ARHGEF7, MACF1, UNC13B, APBA2, SLMAP, PHLDB1, APP, DCTN1, CD200, SH3KBP1, ATP2B1, PTS, BIN1, AGAP3, CERS5, EPB41L3, SLC66A2, DOCK9, SYNGAP1, ANK2, FAM131A, STOML1, FMNL1, TBC1D9B, DDHD1, GOLGA2, PPFIBP1, TJP2, AP2A1, DCAF6, SORBS1, AP1AR, SPIRE1, NTM, ARFGAP1, ARHGAP39, MEF2C, MEAF6, SPTAN1, ATP6V0A1, PPFIA1, EXOC7, KIF1A, MTSS2, CAMKK2, MADD, CLASP2, EMC8, ARHGEF12, RAB11FIP3, APBB1, ARHGAP23, MARK3, CD46, SMARCA4, PDE4DIP, TJAP1, RNPS1, CAPRIN2, DPF2, CAMTA2, SERGEF, PACSIN2, DCLK1, SMIM8, LRRFIP2, ATP2B4, CDC42BPA, MXRA7, PITPNB, CD47, TPD52L1, PPP6R3, RNF146, MAPT, IL17RC, FGFR1OP2, MAPK8IP3, EPB41L1, TOM1L2, ANXA7, ATP6V1H, ABLIM1, FN1, IFT38, NFASC, CLTB, STX16, NSMF, RAB3GAP1, NRCAM, SH3GLB2, MTMR2, DNM1L, ARHGAP17, CDC42BPB, ANLN, SEC61A2, CLDND1, DBN1, NSFL1C, EIF4G1
Column: 12885_2026_16597_MOESM1_ESM.docx-0-Skipped_Exon_SE_Events_3

Genes (38): DRAXIN, EBF3, TMEM196, THOC5, ZNF7, NIPSNAP1, DTX1, GPR161, CCNJL, MNX1, CCNG2, INSM1, SLC29A4, STMN2, NXPH2, RND3, ONECUT2, SHF, SEZ6, PRKG2, ZFAT, RNF122, MEX3A, GPC2, SMIM18, TUBA1C, SLC17A6, MDGA1, GRIN2D, IGDCC3, DBN1, SOX11, CELF3, DLX5, SBK1, DCX, NDST4, SOX4
Column: 12885_2026_16597_MOESM1_ESM.docx-2-Tumor_NPC

Genes (18): OLIG2, TNR, CXXC4, COL20A1, C1QL1, ARL2BP, FERMT1, BCL2L14, PLPP4, VIPR2, CD82, SMOC1, ZNF577, SOX8, TBPL1, PCDH15, DLL3, DLL1
Column: 12885_2026_16597_MOESM1_ESM.docx-2-Tumor_OPC

Genes (30): RAD54L, KIFC1, RAD51AP1, STIL, TOP2A, SPC24, TCF19, CDCA2, XRCC2, CDCA8, CENPU, CDC45, WDR62, KIF2C, OIP5, GEN1, MYBL2, KIF14, IQGAP3, TPX2, DIAPH3, KIF15, DTL, CDC25C, POLQ, ORC6, MCM10, FAM111B, EXO1, GTSE1
Column: 12885_2026_16597_MOESM1_ESM.docx-2-Tumor_Cycle

Genes (37): CP, SLC14A1, GRAMD1C, PPP1R42, GMPR, CFAP61, MASP1, DNAH7, STOX1, CAB39L, WDR49, PPIL6, LEKR1, FGFR3, OSGIN2, SPAG1, SNTA1, LIX1, SPATA17, LMNTD1, GINS3, MGST1, B3GALT5, ID4, CFAP43, GJA1, DCDC1, SERPINI2, ADHFE1, ITGB4, EDNRB, IQUB, CFAP54, PAMR1, AK8, RANBP3L, AGT
Column: 12885_2026_16597_MOESM1_ESM.docx-2-Tumor_MES

Genes (19): CD22, TMEM235, PARVG, KLK6, CSF2RA, NKX6-2, TTR, ITGAX, CNDP1, CARNS1, LGI3, MOG, CSF3R, MYRF, MAG, HSPA6, MOBP, HAPLN2, SLC11A1
Column: 12885_2026_16597_MOESM1_ESM.docx-2-Tumor_Stem

Genes (15): COL23A1, MRI1, GPC1, RGS6, ARSJ, KLHL4, SLC4A4, VAV3, SPRY2, ALK, PJA2, ESR2, PRKRIP1, KCNIP1, OBSL1
Column: 12885_2026_16597_MOESM1_ESM.docx-2-Tumor_AC

Genes (21): COL1A2, EDNRA, DCN, COL6A3, CPED1, PRKG1, CDH11, CALD1, COL5A2, SVIL, LAMB1, COL3A1, EBF1, LAMA2, COL5A1, FN1, RBMS3, LAMA4, RBMS1, COL1A1, COL6A2
Column: 12885_2026_16597_MOESM1_ESM.docx-2-Tumor_Fiber

Genes (166): RBMY1F, SAMD4A, IGF2BP2, MSI1, U2AF2, KHDRBS2, RBM41, SRSF8, PTBP2, SRSF11, SRRM1, SRPK2, TRA2B, RBMS1, PABPC5, ENOX1, RBM5, RBM24, RBMXL1, CPEB1, PABPC1, SF3B1, RBM4B, RBM17, G3BP1, PRPF40B, CPEB4, HNRNPA2B1, RBM38, TIAL1, RBMY1D, G3BP2, U2AF1, RBM20, YBX2, KHSRP, ZRANB2, HNRNPF, SRSF7, HNRNPH3, ESRP1, PABPC4, ZRSR2, PPRC1, SRRM2, SRSF9, RBMY1E, SRSF10, MBNL2, TUT1, HNRNPK, RBM7, SRSF1, HNRNPC, PTBP1, RBFOX1, RBM4, SRSF2, PCBP3, IGF2BP1, RALY, HNRNPUL1, SRPK1, RBM22, NOVA2, WT1, CELF4, SF3A1, TIA1, HNRNPH1, RBMX, MATR3, RBM8A, HNRNPDL, SRRM3, RBM25, HNRNPA1L2, HNRNPA3, SRSF4, HNRNPL, ZCRB1, RBMY1J, HNRNPD, ZC3H10, HNRNPLL, NOVA1, ELAVL4, RBM46, FUS, SART3, CELF6, CELF3, HNRNPH2, HNRNPCL1, ELAVL1, ZNF638, HNRNPA0, HNRNPAB, HNRNPA1, HNRNPM, ELAVL2, SNRNP70, SRSF12, ESRP2, SRP54, QKI, RBM42, RBM28, PRPF40A, RBM45, RBM11, RBMY1A1, SNRPA, DAZAP1, SYNCRIP, SRSF3, SRRM4, SRPK3, TRA2A, RBM15B, PABPC3, SFPQ, ELAVL3, FXR1, EWSR1, CELF1, FMR1, RBM39, SRSF6, KHDRBS1, CELF2, CNOT4, ANKHD1, RBM15, MBNL1, FXR2, HNRNPR, ZC3H14, RBFOX3, HNRNPUL2, TARDBP, PABPN1, CELF5, SRSF5, RBFOX2, LIN28A, RBMS3, CPEB3, SF1, MBNL3, RBM23, RBMY1B, RBM3, PCBP2, A1CF, CPEB2, GEMIN5, RBM10, RBM47, HNRNPU, U2AF1L4, RBM6, IGF2BP3, YBX1, PCBP1, KHDRBS3
Column: 12885_2026_16597_MOESM1_ESM.docx-3-HGNC_symbol

Paper: PMC13688787
